Source: Rummagene, which extracts columns of genes from supplementary tables. Genes are given as human symbols even where the study used another organism, and not in the table's order.

Genes (20): AP3S1, C5orf15, CIRBP, COX6B1, EEF2, EIF4A2, EIF4ENIF1, FKBP10, IDH3B, MAP3K14, MPDU1, NEK4, PARK7, PDIA4, SCFD1, SELENOW, SERPINH1, TUBA1A, UBE2Q2, ZMYND11
Column: 12864_2018_Article_5108.nxml--Gene
Caption: The 82 selected EST identifiers mapped to 39 unique gene IDs, related to 2**4**  TaqMan assays and PCR efficiencies of selected genes outlined in Table 3 across 6 salmonid speciesO. tshawytscha (Chinook)SERPINH1HSP90AA1HSP90AB1HSC71HSP70PDIA4SEPW1MAP3K14PARK7COX6B1EIF4A2EIF4ENIF1TUBA1ANEK4UBE2Q2FKBP10CIRBPSFRS9SFRS2EEF2SCFD1MPDU1IDH3Bzgc:63572KCT2AP3S1ZMYND11

Genes (26): AP3S1, C5orf15, CIRBP, COX6B1, EEF2, EIF4A2, EIF4ENIF1, FKBP10, HSP90AA1, HSP90AB1, HSPA1A, HSPA8, IDH3B, MAP3K14, MPDU1, NEK4, PARK7, PDIA4, SCFD1, SELENOW, SERPINH1, SRSF2, SRSF9, TUBA1A, UBE2Q2, ZMYND11
Column: 12864_2018_Article_5108.nxml--Symbol

Paper: PMC6192343
